Source: Rummagene, which extracts columns of genes from supplementary tables. Genes are given as human symbols even where the study used another organism, and not in the table's order.

Genes (33): MAPK8, PIK3R1, ERBB2, AKT1, F2, HDAC1, SRC, JUN, STAT3, EP300, FGF2, MTOR, MAPK1, EGFR, IL6, MAPK14, PIK3CA, STAT1, PTGS2, PRKCD, TNF, PPARG, APP, NR3C1, ESR1, HSP90AA1, NOS3, REN, CCND1, VEGFA, MMP9, MAPK3, PRKCA
Column: ECAM2021-8862176.nxml--Gene_names
Caption: 0.0056. Thirty-three main targets met the screening conditions. The specific information is shown in **Table 3**  Topological parameters of the main targets of FT in the treatment of HVRAKT1MAPK3VEGFASRCIL6EGFRMAPK1TNFSTAT3MAPK8MTORJUNHSP90AA1MMP9MAPK14PTGS2CCND1ESR1ERBB2PIK3CANOS3FGF2PIK3R1PPARGEP300STAT1APPPRKCDNR3C1F2PRKCAHDAC1REN

Paper: PMC7810546
